Gene lists read by software from the paper's tables and supplementary files (Rummagene). Names were converted to human gene symbols, whatever the organism studied; row order is not kept.

Genes (10): F9 F8 F12 F5 F3 F11 ATP5PF F2 F10 F7
Column: pharmaceutics-09-00020.nxml--Formulation_Name; pharmaceutics-09-00020.nxml--Formulation
Caption: Kg/cm2, a friability of <1%, and a disintegration time between 5 and 15 min (**Table 4**)  Values of friability, hardness, and disintegration time of formulations prepared using okra gum of pre-gelatinized starchFormulationNameF7F8F9F10F11F12

Genes (6): F9 F7 F11 F12 F10 F8
Column: pharmaceutics-09-00020.nxml--Unnamed_4

Paper: PMC5489937
